Gene lists read by software from the paper's tables and supplementary files (Rummagene). Names were converted to human gene symbols, whatever the organism studied; row order is not kept.

Genes (1160): CNNM2 CD3E FOXA1 AAK1 RRAS GALR2 VIM CD4 CHI3L1 ATXN2L PRELP ACOX1 NCAM1 POLR3K CDC20B POLQ ACSL3 ZNF287 GFI1 OLA1 FDPS TUBB3 ATP5MG ZSWIM5 ST6GALNAC5 OR2T33 NEU2 ANG POLR2G FMOD PI16 RABL3 UROS HOXA7 YBX3 ASH1L EXOSC5 PEX13 MED13 MOGAT1 FAM124A PHB2 RHEX STMN1 NOL4L TAB2 TMPO ADORA1 CELF3 ZAR1L POU6F2 CMTM1 COMMD4 ARID3C STK38L ZNF276 THAP9 EIF4E KLHL29 PTMS RABGGTB CNTN5 CES4A KATNA1 ODAD1 B3GALNT1 IGFBP5 LYZ RASA2 PRKCI ORMDL3 ZNF729 ZUP1 SLC75A1 TSPOAP1 LSM4 ST8SIA6 TBC1D14 PHLDB1 LIM2 CLK2 MYO6 SELENOO MAPK11 DLX3 PODXL2 USP47 DNAJC16 IKBIP EML1 BMAL1 SLC4A8 CHIC2 ADAM20 CAMLG SLC25A51 MTERF2 ENHO CHD2 LCLAT1 GABRG1 PCOLCE CLVS2 ZNF260 ZRANB2 PDHB ABHD16B MYCBP2 SH2B1 FOXI2 POLR3E DPRX STK32C PRKCA KIAA1614 PIANP ZNF845 H2BC15 HCK AMDHD1 FAM228A ZNF865 SNRPD2 ZC3H12C PIWIL3 NKIRAS2 COMMD8 MRPL37 CIROP IL22RA1 RUSC1 KMT2A CLDN18 CIAO2B CYLC2 EFS CCDC88C TET2 TAF1B ZNF580 POLR3F TMEM253 ATP1A4 CNOT4 MYEF2 PFN4 GCSH NPTN TAGLN GLIS1 DENND4C FAM117A ITGB7 BCKDHA MRPL9 MAP2K7 PI4KB RASL11B SPOP RNASE1 DOCK5 SKOR2 AMTN NSMCE1 STRN ACADM DNASE1L3 CAMKV CENPU EIF3J CDK10 PCMT1 PCSK6 OR2L13 OR2T4 PTRHD1 STAU2 ATP10D ACOT13 OR2T2 IL6 KLRC1 CLK1 SCN2A SIRPB2 VSIG10L GABARAPL1 TIAM2 BCL2L2 KLRC2 OR10G2 CASP9 ABTB1 JAG1 RGMA FOXR1 ATP6V1G1 RBP5 HSPB7 APOH ZNF740 RPS25 FOXC2 N4BP2L2 CCNK CRB3 MYH9 UPP1 CDKAL1 ADGRL4 MUC15 EFCAB10 OR2T27 CLN5 ACSBG1 COPA MTX1 ADARB2 EID3 SANBR TNIK KCNQ3 THAP5 SLC26A11 CNOT2 SUPT16H CD84 MINDY3 NANOS2 LPAR5 TPI1 TP53INP2 NAA35 ATN1 SKIDA1 ALOX12B ZPBP2 BRD9 ZFYVE28 ENAM CYP46A1 MYRIP TIPRL PPP1R3E LCP2 AZIN1 MAP1LC3A ATP6V0D2 NPY2R AVPR1B RAD51AP2 RPGRIP1 CHST11 ZNF318 RNF212B PDE1A SDCCAG8 EDC3 MC1R GLT8D2 HHIPL1 ALOX15B ETV5 PTPN6 GPAT2 XPO7 TRAPPC1 NDUFS4 TMEM268 PRR36 ATMIN RNF19A ATOX1 SGPP2 MIOX PKDCC BPIFA1 TARS1 GAP43 RBP1 NXF1 MPLKIP CMTM2 ELP4 ZNF341 SYNGR4 MSANTD3 ZC3H12D RAB33B NAT14 DOCK3 TBX19 MUC5AC GSX2 ITCH SLC10A5 TUFM IL9R MRPL35 CCDC106 PLCD3 HTR2A HELLS PIK3C2G SLC7A8 TRABD PALM2AKAP2 TNFSF13B TCIM NECAB3 DYNLRB2 GINM1 MYO1G CTDSPL2 GABRR2 IDH3A DCAF1 CEP83 FGD2 TIMM21 CELF6 DSCAML1 ELMOD2 VPS11 ARHGEF26 UBE2V1 DYNLRB1 EFHD2 MKX SAMTOR MAGOHB RBM15B GPCPD1 VSIG10 CEP170 SAMD7 MOB2 TEX22 SBK3 TRDMT1 ZNF784 PPM1L CCDC50 IFITM2 CFAP99 RUFY3 FKBP3 H2AC12 DPYSL4 SLC22A31 RPP14 NKX3-2 NKX1-1 COPG1 POU4F2 ZNF524 FFAR2 KLRD1 GGT7 TM6SF1 MTREX GTF2F1 PTER ACSS2 H2BC11 ZNF358 TDG SLAMF6 NAPEPLD GDF6 GLMN SLC38A9 RPS4Y1 DNAJA4 ZNF461 SFT2D1 IMMT HDAC10 PSMB5 DCPH1 ITSN2 CAB39 ADCY3 SDHAF4 DPEP1 PLEKHA4 FANCF SIDT2 TOE1 DMAC2 PRNP AP1S3 GRK7 EIF3A CWC22 COPRS CTBS ARCN1 FLNB HYOU1 PKHD1L1 CD19 OR8B4 FAR1 TRA2A LMF2 HOXA11 SLC61A1 SPSB2 KRTAP11-1 MANF TPRA1 WDR17 FGFR2 NR1I3 MTCH1 CASQ1 DIP2C ZNF566 FAHD2A ZNF581 TAC4 OR2M3 TOX3 BMP2 HOXA5 RARG LTBP2 NKG7 ARL6IP6 SEPTIN11 FBXO46 PLEKHM3 AJUBA MYZAP TLR10 ZNF384 SAR1B LYSMD2 PDZD8 AAAS IQGAP1 MYH15 MEFV DEFB119 NLRP12 PANX2 ANAPC1 PTGER3 CDCA2 ABHD6 RPS6KA5 TERB2 HELT SLC35G2 NUDT5 CEACAM18 HAS2 PPP2R3B DCAF6 CHMP4B ZNF114 TYRO3 VEPH1 SHCBP1 DLG5 CLDN16 NRSN1 VAV2 NCSTN NPR3 HYKK FBXL4 GTF2E1 RBM6 SCAF8 NOX3 CEP162 FOXF1 OTOL1 AGMAT PHF10 KAT7 ADAMTS9 E2F1 MST1R RABL2B HEPACAM2 GRM1 ATXN1 ADGRD1 TMUB2 PGGHG ZFAND1 KCTD6 HOXA6 GNRH1 CFAP126 TXNRD1 GPR52 GON4L SMIM8 FUT4 ERP44 SBK2 FOXN2 MRPL52 CD3D MRS2 ASTN2 HCN3 PLIN2 TMEM25 GALNT18 OR2M4 ABHD17B ZNF584 ABTB3 OAZ3 GLRX3 ENO2 KPNA5 C1QL3 KLRK1 LRRC8E GIPR CES3 FAM162B NLRP6 MRC1 PHIP MCMBP RDH10 BCO1 RIC8B SBF1 TOMM40L FXYD6 CDHR4 SLC22A17 SEC61A2 WDCP TDP2 MRPL44 NXPE3 H2AX TFPI GALNT6 STX17 UBB SLC25A3 HOXA4 HOXA3 CBFA2T2 PKD1 TMPRSS11F CDK5RAP1 ANXA1 ZMYND11 IP6K1 PKD1L2 SLC24A5 NFYB MYOG FAM120A GLRA1 LPAR3 RABEP2 FRZB TTC6 RHBDD1 ACOD1 QPCTL PDXDC1 B3GNT8 RHBDF1 SBF2 TTC36 PIK3C3 TRAK2 FAM171A1 DPAGT1 ARSA IRF2BP2 GALNT3 SF3B6 PSMA4 TMEM263 PTPN3 GAN FZD5 CDCA3 GSAP SPATA16 BAHCC1 MPG USP32 PEBP1 GALT CD3G PATL2 ITM2C AHCY IL4R MLF2 TECR LRP11 GRM5 CEBPE RFX4 CAPN13 CES2 OPTC ACSF3 RBBP9 FLRT1 BRCA2 TMEM179B IMPA1 DCTN3 ISCA2 CEP97 COL5A2 MYH7B SCFD2 POU3F2 NME2 SNX33 VPS35 SHB LTN1 NCOA6 BPIFA3 NAE1 PXK OR5L1 SRSF1 RNF180 MAPK8IP2 CCM2L MYH6 LAG3 TRIM69 HOXA9 CDYL2 SIGMAR1 ZNF382 BTBD10 MSTO1 CCNO BNC1 METAP1 ALOXE3 F11R ADM2 CASR ACSL6 RNF7 ETFB GPR162 GABRA4 RAB2B UTS2B ARHGEF7 RMND1 TRIM28 SRGAP2 PPIL4 AFM OR2T11 C2CD2L GTF3C1 CDKN1A FUT9 ARL4C MTHFSD RPL24 HPDL MON1A PXMP4 NAA15 RPP25L RSU1 U2SURP BZW1 DDX18 ATP2A1 ZNF331 PAX6 SEC31A DYNLT2 LATS1 GSS JADE2 CKS2 CRY1 FBXO24 MUTYH SLC6A5 ADARB1 ZFAND5 CCNYL1 MOSPD3 SH3BGR PDCL2 FAM78B EBF2 HAUS4 VANGL2 N4BP2L1 EPM2AIP1 HES7 SMAP1 CIMAP1B IFITM5 BPIFB1 BATF NEFL PHC3 DEFB124 TP53I3 SPEN SEMA3F FBXO3 CSRNP3 HCFC2 RALY MRPL48 PPARGC1A RBP2 ACBD4 XPNPEP3 SRP68 ACP1 ZNF132 SNX27 SPG11 NCOA1 STYK1 TRAF3 HDAC2 ZCCHC9 ATP6V1H DDX4 OR10V1 DHX29 MAP4K1 PTPN9 EN2 FKBP1B ADAMTSL1 LRRC3C ASIP GABRB1 HOMEZ MPO CDH15 GNAT1 ZNF677 IGLON5 CLDND2 NUP43 YLPM1 PPFIA4 FAM135A BCLAF1 SAXO5 ACIN1 SCLT1 ASXL1 FSHR C1S TOX4 GOLM1 USP5 DNAJC10 SLC13A1 SIRPD DMXL2 ETV6 TRUB1 ERMARD NAA16 ALKAL2 CEP152 KCNJ10 CCDC38 MIPOL1 FOXL1 NPEPL1 GMNC SPARC RBM17 BRAP DGAT2 NR4A3 FAM228B TOMM7 KCTD9 RMDN1 ZNF579 SH2B3 PRRC2B RPL13 PSMB11 ZNF385D ZACN MED6 PDGFRA PABPN1 CCDC85C B4GALNT2 RCVRN EMG1 C1R BTG2 RIIAD1 TMEM52B CYP4A11 SPG7 ZNF219 PEA15 CBLN4 HMGXB4 NCK1 ITGB3 ENAH PIGM FGD6 SLC38A3 CCL27 RBM5 ZBTB2 MEIOSIN TFDP2 ATP1B3 SRARP CORIN MAP7 APOA2 ITGAL SHANK3 HOXA10 RPS23 GSDMA SLC39A2 ZNF567 ATXN7L1 SNRPF SERPINB12 MCM2 LRRC23 DCAF8 TAS2R16 NETO1 SNUPN CLSTN2 SCG3 GLRA3 RAB18 OXA1L CTU1 SPATA1 GRHL1 ENTREP3 TTC21B BOD1L1 CMTM7 CKMT2 LPCAT3 NUP205 TEC KHSRP UVSSA EPM2A ANXA10 PHETA1 PTPRS MPZL1 FANCM DNAJB7 FCRL3 ADAM7 FLVCR2 SOAT2 MC3R PRMT5 FUT2 UQCRB PLPP1 TRIML2 ZNF311 NR3C1 CLSTN3 EIF2S2 GUCY2D MYBPH VPS9D1 EFCAB6 ADAM32 HINT1 TCN1 OR2T12 VGF SETD3 FARSB OLR1 RNF214 AFP PEX19 SCO2 BCAT2 FCRL4 KRTAP8-1 COPS7A RPL7 PAK6 FAM3D DAP3 SEC62 DCC IGF2BP1 HSD17B14 PDCL3 CRTC3 RPS6 GNB3 UBA7 IL21R FAM149B1 PAFAH1B2 STX16 DENND1C TMEM207 AP1S1 CPNE7 XXYLT1 PRR18 CD86 NPC2 DKK3 GOLIM4 NANOS1 CTRC MTA1 UBE3A NCKAP1L SP7 ITPR1 OR5AU1 ADRA1A DDX46 GPR160 BAZ1A ENTREP1 CENPO ZBTB17 EBF3 UBFD1 DEF8 PNRC1 TUBGCP6 IL11RA FAM131C ADAMTS1 SNRNP25 SCAMP3 VDAC1 FIZ1 RPAP2 CHD8 SCAF1 ACRBP CA7 TM2D3 LPP UTP3 NEMP2 RALA SERPINB11 RPS6KL1 KALRN DYNLL2 IL25 STX3 WWP1 SLC37A4 IMP3 FBXO36 TRAPPC4 CDK3 GPX8 ATP1A2 TAOK3 NOVA2 CC2D2A MON1B RASSF6 NIBAN2 KIT LIPE DEFB121 PROX2 TMEM223 YTHDC2 DLST OSR2 FCRL1 RBX1 CHMP1A RNASE4 ATP11A TAF6L GAS7 SLC23A2 CFAP69 NTN5 FBXO40 FST SSX2IP MTERF3 KDM8 SLC13A4 SPATA33 TREH BCL2L14 HCLS1 FLACC1 MLH1 MCTP2 BCL7C GRK4 IGFBP2 INKA1 NPRL3 USP13 ERICH4 FSHB CATSPERT MCRIP1 HMBS CD2 RBM23 RIT1 CCDC7 HAUS6 IER3IP1 ZNF367 NCAPH2 ING4 DNAJB9 CMTM5 ASB16 TXNRD3 BRI3BP SLC71A2 OR6S1 SLC35B1 DDX6 EVPL SLC25A41 CASP8 KIAA0232 DEFB123 KIF3C AMER3 TEN1 CAPS2 CLCNKA GADL1 TEX35 ACAP2 MCIDAS RWDD3 UVRAG ACAD10 ZFP42 IGF1R OR2M5 SLC25A23 ZNF628 MAPK12 TRAIP FBXO15 CDH24 ATP2B4 STRADB CELA2A FBXL3 TRIP13 GBA1 ARMC10 SPATA2L SYT11 SKIL TACR3 KCTD12 LY9 PLEKHA1 MARCKS SSC5D ATXN2 CENATAC IFT46 FXYD2 AKR1A1 OSTN PLAUR BRSK2 GZMA SYCE1L CDH2 TPD52L2 CDK13 NOP14 CDK15 FCER1G ATG7 CSAD ZBTB3 PCSK7 GCGR NHLH1 DEFB136 PKLR SLC7A7 OR5D14 ATXN7L3 C1RL FRY HNF1B RNF4 METTL17 UST UBTF NFU1 SIN3A CNTROB CLDN1 TNFSF10 HSP90B1 DLX4 SCN1A HRH1 CYRIB RINT1 HDAC9 NEFM GPR161 PSMD13 FANCA U2AF2 HESX1 HINFP GSDMB PIGU SOWAHB CEBPB NMU SCP2D1
Column: DataSheet4.xlsx-Table_S4-Unnamed_4
Caption: Click here for additional data file

Genes (1215): AP1G1 PLEKHA4 LRIG3 PTPN3 WDR48 NPB LBX2 MAP4K1 SYCE1L TULP2 CFL2 BAG1 SLC35B3 TSHZ2 STK32C SIRT7 BAZ1A RPF1 HCN1 MACROD1 ASB16 CD86 PSMC6 PWWP2A SNX5 SCAF8 MYO1F CSNK1G1 ATP6V1G1 CASR GET3 PVR TRA2A ZNF792 IGFBP6 DES KCNK10 MYLIP FBXO40 ZDHHC23 PTPN21 MISP REN MARVELD1 RETREG3 TEX35 PPIP5K2 SMIM26 TMEM63C HSPBAP1 PGAP6 ZCCHC7 SLC23A3 TNFSF13B PPP4C DNAAF2 ECM1 JADE1 PHF24 GABRR2 USE1 RSBN1L NR2F6 CCDC191 ACSL3 FXYD6 ZP4 CHIC2 PPFIA4 DSTYK CORT TRMT10C DLG5 ZNF395 CBARP FTO USF2 GLRA1 ATP4A EID1 DNALI1 TMEM213 KATNA1 MAST2 PALM3 OR51A7 IL6 KCTD10 API5 PAPOLG CNPPD1 SAMD13 LGI3 CYGB AKAP17A CORIN FAM219A PIP4P1 ZBTB11 RBL1 WDR18 APH1A MRPS28 AEBP1 CELF1 MCM2 FOXN2 LINS1 NCK1 TMED10 ARTN SYCE2 PKHD1L1 SLF1 MUC15 C2CD5 B3GALT5 EPHX3 RGS13 CA14 NCKAP1L ECM2 ANGPTL4 GNG12 NUCB1 TDO2 GPATCH11 LNP1 HAUS8 SPATA18 EID3 ZC2HC1C DNAJB1 ATP1B3 ATP5F1D SMIM13 SLC15A3 PCYT2 LIN7B CSMD3 CNOT2 MARS2 RTKN GBA1 CNN2 TRIO IFT74 CORO2B TXNRD1 AQP7 CKS2 ESD CBLN4 GPR176 RPS29 WDR83OS ALB ZNF814 VRK3 SPC25 ANKRD42 AKAP8 THAP9 SLC25A6 SEC22C AUP1 CIPC FUT8 TSN ZAR1 HNRNPU YTHDC2 SUMO1 GPBP1 FBXL4 PAPPA2 SPEG DTWD1 HOOK2 WNK4 SEC23B SETD5 SPRYD3 NAALADL2 HAMP SDHAF3 MYCBP2 SENP7 B3GALT6 ZC3H12D SLIT2 FGFR1 SIX3 ARGFX CCDC178 MAST3 SNIP1 WASF2 RAP1GDS1 MOK SLC10A4 MTF2 RPS5 NDFIP2 LRRC27 DNAI1 SEMA4G DNM1L USP46 NUP205 IL11 MS4A7 TFAP4 GLI2 PAPPA SETD3 FBXO30 XPO7 ASB10 CCDC126 ZBTB20 NDUFS3 P2RY6 DACT2 TFG ATP13A4 BRINP1 AASS CLCA1 KPNA5 LDLR FAM149B1 TRIM28 RARS2 IPO13 ANXA3 SORCS2 CCDC196 HYCC1 ARID3A TPRA1 DSTN ARHGAP23 PSENEN CYP27A1 COPA SPTLC2 GPRC6A GOLGA4 TMEM147 ASTN1 BRPF3 USF3 ALYREF IGLON5 ITIH2 GARIN5B CD2AP MEAF6 PLEKHD1 HPS6 DDX52 MGMT NIFK HAUS6 ZBTB45 PIP4K2A CEACAM18 SEZ6L2 NACC1 HSPE1 NUAK2 TTC9B ACOD1 PPP1R15A FUT9 TNS2 CEP112 RPS6 TNFSF15 HJV OR7C2 FILIP1 RAB4B GPR156 COMMD8 JAG1 ZNF584 PIAS1 COQ10B ARHGAP45 SEC14L1 PSMC3IP TMF1 MPO SLBP PISD APPL2 BOLL CHMP2A ZNF605 WASF1 DTNBP1 HCLS1 ARHGDIA MCRIP2 AKR1A1 ZCCHC8 EFNA2 ENTREP3 MFAP3 TAS2R16 ACOT12 SH2D1B GPX2 CCT7 ARAP3 OR8J1 KCTD13 CCNP RAB40C PIGQ CETN1 ASPHD1 EPOP SLC16A14 WNT8B DNAH5 ADAD1 SLAMF1 NIBAN2 HELLS OCIAD1 SF3B5 ZNF740 MSLN A1BG ENTREP1 ORC3 CCNK TMEM62 ADAM15 LRRIQ3 GTF3C3 PRR35 MGAT2 ADAMTSL5 GCGR COASY KIF27 SLC4A4 TP53I3 MADD FAM168A HMG20B C1QTNF12 MUC1 DFFA HAS2 CCR3 SLF2 CCDC106 FARSB GRM1 ASB3 ZBP1 KCNH4 G3BP1 HIRIP3 PTDSS1 UBE2J1 OR5L1 LBHD2 BRSK2 ARSI SANBR BTG1 KMT5C CHRNA2 SLC35G2 ZFP42 MADCAM1 TUBA4A GABRA5 SPHK1 ANKRD6 ANK2 SLC25A40 PRTN3 UBQLN1 EIF3K EBF3 PDE1B RARG TMEM259 ST3GAL3 STMP1 ATG9A CDC34 EIF3J EMILIN2 BICC1 AAAS CDC42BPB WDR83 PRTFDC1 AKT2 NR1I2 ZNF326 DENND4C NKX2-4 ATXN3 BRAP LSM14B PTBP2 POLR2L ALDOA ANAPC11 ZNF446 STK17B MYADML2 KCNJ3 LIN54 COX7A2 OXCT1 DCST1 SLC27A5 P2RX7 IRS1 TXNDC2 RAD23A ATP2A2 WDR20 SYNCRIP PEPD COX6B2 CHURC1 ATAD2B ISG15 HELT SLC38A1 POLM SLAMF7 KIT ACTG1 OTUB1 U2AF2 FBXO41 CDH18 ZC3H12A OCIAD2 RASL12 CEP97 EGR4 ADAMTS17 HERC4 DMRT2 GLIS2 DSC2 IVL PLPP5 LIN37 HECW2 HNRNPM GZMM PDCD2L MLLT6 ADH4 SBNO2 MISP3 FKBP1B ITSN2 EPHX2 PRR18 JUNB IARS1 SLC6A5 RABAC1 SPDEF FARSA UBE2J2 EXTL1 KBTBD4 MTX1 NOSTRIN AZU1 CDH2 POU3F2 RPUSD1 EPM2AIP1 IL17RD MAFB U2AF1L4 MAP10 KCTD12 CFAP126 FAM228B SLAMF6 CREBRF MOGAT1 METAP2 DUT HSPD1 COA3 EMC3 TMEM219 ERMN SCLT1 ZNF133 PRDM16 NSD3 VIPR1 ROCK1 CERS3 KLK14 INO80E GNG11 KLF4 RGS10 IMPA1 DQX1 PRDX2 REEP4 TMEM60 NUAK1 EFNA3 CNOT4 GLB1L APBA1 LRRFIP2 THAP2 ZNF366 CHUK TRIM69 FXYD2 ORAI1 FAAH CFD TNPO2 TSG101 BCL3 TRAF3IP2 ARFGEF3 CD151 PTGER2 PSMB3 DMRTB1 DOK2 PRRC2C PDSS1 PLEKHG1 ATXN7L3 CLK2 SLC37A2 TRAF3 TNFRSF4 DHX40 KLHL29 ENPP2 ELANE NKX2-6 GBX1 PEDS1 ESR2 LRRC66 DZANK1 MZF1 SDC1 DAP3 CASQ1 TMOD3 PET117 MS4A2 CHD9 C1QTNF4 LRR1 HAAO SNRPC DIP2B PTPMT1 JAM3 VANGL2 SENP6 CNTD1 FST ITGA1 CD48 SAMD1 AKTIP IDI1 MRPS21 NKX2-2 TBX6 GNG5 METTL26 PDZD7 ZNF580 TTLL10 DBF4 HEMK2 PTBP1 NME4 POLD2 ZNF385D COL23A1 CASP8AP2 FANCL PAM16 CEACAM16 SNX6 RGL3 PEG10 GHDC PRRT4 TTC1 MAPK3 RNF225 SPG11 GABRG1 SCG2 CGA SUSD5 TWNK CD2 CTDSPL2 PCCA PPARA BABAM1 MFSD2B MEX3D NKTR CTU1 LETM2 NFX1 TNFRSF18 MAP3K21 NXPE3 MAG ADGRG3 SHTN1 HSD17B1 MVP AMN GCC2 FBXW9 TIAM2 CCDC185 ZCCHC10 SLC43A3 YKT6 STAT5B GCK DENND11 P2RY2 LRSAM1 VRK1 KIFC3 PFN4 ANKZF1 ZIC2 SLC30A2 RNF223 CCDC18 SLC45A4 PPP2R3B EIF2B2 POLR3F NIBAN1 PSMC2 GRIN3B MIA NR2F2 RAMP2 OLR1 PUS10 GNE CTBP2 SRGAP3 ATOX1 YPEL3 SLC35A1 SMIM8 TMEM242 PEBP1 MSANTD3 MLH3 GABRB1 AGRN GDF6 MS4A3 R3HDM4 GDPD3 GSTZ1 FBN2 DPYSL4 GABRG3 SP7 SOCS5 ZNF516 GSAP USP14 ZRANB1 USHBP1 GKAP1 DUSP1 PRELP NDUFB8 NAT10 ABCA7 PLAC8 GLIPR2 KBTBD13 EMC2 TTC31 MIER3 RPS4Y1 VSIG10L MPV17L ACYP1 ISM2 ESCO1 TNFSF10 CCSER2 MNS1 KRTAP8-1 ETV6 GABRA4 GINM1 SMAD1 EAF2 NOTUM IMPDH1 KAZALD1 FAM228A SUV39H2 DNAJB5 FFAR2 NR4A2 PEX13 ZNF143 OSBPL9 SOAT1 LONRF2 CAPN15 PBX3 GOLM1 NHLRC4 AVPR1A TMUB2 RNF38 FLVCR1 TAOK2 NAPA FAM180B PLAA EGLN2 IGF2R PRPF19 CDKN1A PDXDC1 ZNF132 RUNDC3A BANF2 VPS25 NAPG STK11 CFAP206 NPY2R HNRNPA2B1 TMED5 MYO6 LIM2 RRN3 PCNP DECR2 NEK9 CCIN COX8A GLI3 METTL15 ENTPD4 AKR1C3 EPOR PDCL2 ZNF524 LRRCC1 FRZB UBE2M THBS3 NFE2L3 GLRX3 NOP58 ATP5F1C PPP1R3B NSUN4 PPARGC1A MDN1 STX3 TAOK3 CDC50A DCAF8 GOLGA1 PEX11B GJB7 G6PC2 NAGLU CRACR2B CEBPG TRDN HOXC12 GCDH BMPR2 TTC17 PCLAF PCF11 EDEM3 LRRC9 NUP43 INHA TRIR ITGA5 PIP4K2B YARS2 LMO3 RBM8A MRPL34 TACC3 LY9 REL ASH1L DMXL1 PIK3R2 CHTF18 UBA2 SLC50A1 SFT2D1 SF3B6 TMEM81 SCOC PNPLA2 CDKAL1 OVOL2 SNX20 ABHD8 MTERF3 NETO1 CDC14A CYTIP ZNF784 FRYL SPATA16 GALK2 PALS1 BEST2 TMEM8B GALNT5 HCRT GAPDHS AGO2 IL27RA ZFAND1 DTD1 ETFB ZCCHC9 MAFG INPP5B PNRC1 ZNF444 FBXL3 DLX6 TMEM129 SCG3 PLIN2 ARNT NTAN1 TMEM132A CRTAP CCK CALR GANC VEZF1 WDR90 DIO3 SNX14 ZSWIM4 IPPK GADD45GIP1 KNCN BORCS5 ABI3BP LRRC19 NFKBIZ KRR1 HOXC10 MAN2B1 CIART NOX3 SGMS1 SGPP2 RLN3 AKIRIN2 BOD1L1 RPL12 PTPN12 CSRNP1 TRMU SCAMP3 FMO2 ODAD3 NTRK2 TPGS1 PLEKHA1 INO80B ANKRD35 NECTIN4 HNRNPK CLN5 PPP6C CHMP5 PRR5L LTN1 RPS6KA2 EXOG HCN3 GOLGA7B NPM2 DLX5 ZFYVE27 LATS1 HSPB6 KISS1R CD84 TMEM109 SGK3 MGME1 PAX2 CLVS2 SLC10A5 PPP1R27 KISS1 TOMM7 ARID1B MFSD12 FMN1 EPHA6 CEACAM19 SPATA45 SDF4 ITGB7 PEA15 FZR1 UAP1 LZTS2 COL27A1 FRAT1 SWSAP1 MLH1 GNG13 GALNT4 GSX2 PDCL3 ZNF865 RRAGD HOXC11 CBX3 EFNA4 MRPL16 ARF6 TAF3 MED16 HIF1AN ADAMTSL1 TMEM198 PEX19 SLC5A12 PAMR1 PLPPR3 CLDND2 KCNH7 IFI30 TMEM268 ABCB4 LYRM2 PRADC1 B4GALT1 PRPF3 OSGEP SRSF1 UBE2D2 NME7 PSD2 CAPN12 ATP6V0A1 HSPA4 MARCKS DMBX1 MLX SOAT2 ULK4 PRKCQ ASF1B ARPC5L VAPA IMPG1 SMU1 TACR3 PALMD RPL36AL NCSTN MON1B DOC2A WFIKKN1 NOD2 ONECUT2 PATL2 TDP1 NAA35 MYO9B RBFOX3 VCPIP1 CAPS2 STRN CFAP300 SCD RFX6 PTGR3 RNPS1 ANAPC5 GCFC2 TLR5 CORO1A CAMLG CTBS MRPL43 HTRA2 ITGA10 PKDCC SYT10 UVRAG BNIP1 OPTC NT5C3A ARHGEF17 GADL1 ADAMTSL4 STK16 SPRR4 IGSF9B FDPS SPATA1 GTF2E1 THUMPD3 S1PR3 TGFBR2 ST8SIA3 HTR2A KLHL27 WDCP OR10V1 SPINK4 CIRBP ASTN2 RP9 BRI3BP MGAT5B RPL24 OBSL1 PNP SCAI HOXC13 KAT14 CSAD PPIL4 CEBPB CEP126 MRPL28 RETREG2 AQP10 CAMK2B KIN PRSS58 ATP1A4 RBBP9 KMT2E SLC13A1 EFNA1 DPM3 ETNPPL MPC1 SMYD5 PDE3B MSTO1 TEX48 ZBED3 RXFP2 G6PC3 ZNF8 FBXL2 TRNT1 RELL2 NKG7 TLX2 RBBP5 PCGF1 CADM2 RRBP1 DNAJA1 WTIP GTPBP4 NSMCE2 SLC13A4 DHPS CHRAC1 MCRIP1 SPARC MS4A18 P4HB TYROBP LRRC8D TRIM46 FAM227B UBTF COX19 DNAJB2 ATXN1L DRC11L FAAP100 B3GNT5 KRTCAP2 NXN PFDN5 AMPD3 IL2 ZNF821 PYCR1 NHLH1 TEC ANO3 PLK5 BAHCC1 FCHSD1 SNX16 CKMT2 ZNF581 POLR2E RPGRIP1L PHKB FSTL1 SEC31A CCDC85C DENND3 MIDN PLCL1 RCN2 SGCB SS18L2 MOB4 TMEM44 PKLR CBLC TTC7B IL10RA HES4 FPGT HOMER1 RAB11B TEX9 MYL7 KRTAP11-1 TERB2 MYOC PRKACA APEX1 CROT OR2W1 LRATD1 GTSF1 RMI1 GADD45A ZUP1 UQCRB ZNF774 NRDC PACS1 ASIC5 SLC4A1 S100A7 SELE ZNF579 FAM162B LPAR1 ANKLE1 IGFLR1 TSPAN13 IMPG2 NAA16 RAB11FIP3 GOLT1A COPS4 SLC25A39 MAP3K20 CYLD ZNF414 SEC31B USP44 MYO1H OCEL1 FIZ1 ADGRG1 GPX4 RUSC1 RERE STX10 REV3L KLRC1
Column: DataSheet4.xlsx-Table_S5-Unnamed_4
Caption: Click here for additional data file

Genes (609): ZFC3H1 PI16 GDPD4 SMARCA4 GABRA2 SYBU MYADML2 AGAP3 MYO9B SCAPER CCDC102A ITGB7 LMO3 CIP2A KLK14 COPG2 USP46 PLCB4 RAPGEF2 NRXN3 SENP6 SHPRH ATXN2 CGA KCNC2 CAMK2B CEACAM18 ARHGAP10 ASNSD1 PTK2B CADM3 SEC31A AGTPBP1 FRK NCEH1 PDE6G PRMT3 NOS1 TSTD1 TNFSF15 VANGL2 HMCN2 ILDR1 SPHK1 TAF1B SLC18A1 STK11 STK3 COL5A2 KCTD8 OR4C16 MYO3A IL3RA TUBG2 GPC5 HCFC2 TBCD DAP3 HS6ST3 SPARC USF1 UBE2O ACOD1 PRKACB GON4L FMN1 RGMA CEP72 DDX56 KLHL29 KMT2E ZNF462 SCN2A PLAC8 AGO2 RAB3B COL25A1 SAMD13 WNT8B PDLIM5 DDX50 KALRN FCER1A ATOX1 COX7B2 ADAM7 IGFBP6 TRAK1 DKK2 POU3F2 VSIG10 TMOD2 ARL15 FILIP1 RBMS1 CNOT4 JAKMIP3 HAUS8 TTBK2 CNGB3 CCDC126 SPG11 CLGN RFX7 ZNF341 SPATA16 IGF2BP3 SDC2 MGAT4D GABRB1 OSBPL9 CTU1 CDH2 GPR19 KLRK1 TMEM263 PTPN3 NALF1 OGDH CALM1 MGLL CBLN4 PDGFRA SRSF1 PCLO AACS MTCH1 NDUFS4 MSI2 GOLM2 HIBCH SIRT7 ETNPPL KATNA1 CDH4 LATS1 RARS2 OPTN TXNRD1 TRIM69 KLRC2 RAB3GAP2 PTPRD STX6 PCM1 HCN3 ATXN1 CPNE8 GALNT3 SLC4A4 CUX2 ATG16L2 SFT2D1 WDR91 RFX4 NAA35 ZNF576 ZHX3 STYK1 SNN PDE1B CCDC148 NCOA1 CEP112 FDPS UBE2E2 PTRHD1 ENPP2 LCA5L SBSN CADM2 MYCBP2 NCS1 POC1B MATCAP2 CLK2 TTC39C STXBP6 INPP4B F11R MYO6 GRM5 TMEM147 ATP4A KLHL32 TREH SFTPD OIT3 TMTC2 ETV6 EPB41L4B PTDSS1 BICC1 FOXN3 DGKI TPD52L2 ALYREF CD86 RPS6KA2 GRK5 FBXL3 MYO1H TEX48 FAM228B CDH12 TMED4 TMEM183A DDX43 TGFBR2 BCHE PRKG1 CDKN1A PRSS58 GPBP1L1 NAT14 NUP205 GALK2 NRG2 LNX1 RAB11FIP2 KIT CLN5 SDK1 TFDP2 TENM3 RC3H1 ERGIC1 STN1 MINDY3 MKX SPTLC2 ASAH1 SGMS1 STK32C RALYL CTNNA3 SRD5A3 SOAT2 SPRYD3 CCDC102B OR10V1 HMCN1 MTERF2 GAPDHS PPP1R1A ARHGAP30 CCR10 SLC25A21 ITSN2 AKAP12 CCK CLN3 NCKAP1L TPPP SOX5 CHIC2 ABTB1 RBFOX3 RABL3 TEX9 SLC61A1 TAF4 KLK13 HIPK1 SORCS1 ERP44 MACROD2 SBK3 GABRA5 ABCB11 LRFN5 ZNF605 RTF1 GET1 OVOL2 UCK2 NLGN1 TXNDC11 HPSE2 LRRIQ3 CNOT2 LRRFIP2 GTSF1 SSC5D PIP4K2A ZC3H12D ITPKA PHLDB1 ANK2 MMP20 VEPH1 HPF1 GSPT1 RBMS3 MTUS1 G6PC2 PCDH7 BCL2L14 CENPO EXOC4 APOBR XPR1 ANAPC11 ETS1 BANF2 AGMO KLK10 BIRC2 COL27A1 KLRC1 KPNA5 DDX6 ACP4 CD22 YKT6 YBX3 CSRNP3 TNKS SIK3 CAMK2D AGBL1 RSL1D1 HAMP KLK11 UBE3B RPS5 MAGI3 U2AF2 MEIS2 CBLN1 TACR3 DOK6 CHIT1 KLK9 KCNIP4 GTF2E1 ENTPD4 SEC31B RPAP1 CHD9 CBARP LSR ACOT13 EBAG9 SPC25 PHKB EDEM3 SFI1 EID3 PALM2AKAP2 TANC2 CPNE5 GKAP1 ZNF784 FRA10AC1 ENPP7 GALNT5 MRS2 UQCRB PXMP4 TNS2 ZUP1 CD36 FAM162B ANKS1B RBL2 CFAP91 KIAA1614 ZNF580 TPRA1 CATSPERB ESR1 ECT2 CIBAR1 ANKAR CHMP4C FGGY FFAR2 IRGQ HGD ANKRD11 TET2 ASH1L MCHR2 DIAPH3 PHB1 MYO7A STRA8 COQ3 NEGR1 NASP ADCY3 PCCA RUSC1 FUT9 CACNA1G ZBTB16 MTERF3 NR3C2 EIF3J EPHA7 GDF6 PTK2 THAP9 THAP2 MLH1 FCHSD2 CORIN SYNE1 TMOD3 WHRN UNC5D DNAJC5 ZNF143 CREBL2 ATP10D GRHL1 RAB44 KSR2 ASTN2 ARFGEF3 UST SHC3 SIDT1 PFN4 MCU GDPD3 AGBL4 NRCAM PKHD1L1 MCTP2 RYR1 MSTO1 RGS22 EBF3 NAA16 B3GNT5 ZFAND3 PPFIBP2 FERD3L CNTLN SAXO1 FAM228A RARG CDC50A BZW2 SLC5A12 MNS1 GNA14 TEC GABRB3 FGD2 RNF225 G3BP1 ZBTB44 DEUP1 KLRD1 ITFG1 SMAD6 CCDC106 FAM135A HNF1B TSGA13 MCM2 SLIT2 ZNF25 NUPR1 TCERG1L NUDCD3 TIPRL DPYSL4 ATP5F1D TMEM52B SLC25A13 NOX3 LCLAT1 LEO1 GABARAPL1 GLIS1 FBXL4 DDX21 USH2A MAPK3 ADH6 GNPDA2 YTHDC2 DOK4 TTC7B DDR2 GBX1 MCF2L2 P2RY8 ARCN1 GOLM1 CASR CNTNAP1 OXLD1 A1BG IL27 CMSS1 QTGAL GLRA1 GRID2 FUT8 ZNF385D USF3 FILIP1L ZNF865 ERMN FAT2 ATAD2B TRPS1 CCDC17 PDGFD IARS2 OPA1 E2F5 S100A5 KCND2 ASXL3 ZBTB2 HIVEP3 KLK12 GPR32 UTP25 EPHA6 NPB PYCR1 PODXL2 CADM1 MAG PAPSS1 KCTD10 TMEM268 PCYT2 CHCHD3 SLC16A7 OLFML1 UBXN2A TERB2 ETV1 ABHD12B ADAMTSL1 ANLN TSPAN10 DDX52 PIK3C3 SBK2 ASMTL THSD7A USF2 ZFHX3 ZNF581 ZFAND1 PPM1L PPM1H CAB39 SLC4A7 SLC6A5 GPRC6A EPS8 OLFML3 LRP6 GNAQ AKTIP PKLR ORC3 AUTS2 PKIB LOXL2 SH3PXD2A MIDN RNGTT MSANTD3 PDCL2 SCAMP3 DCLK2 DNAH6 LYSMD2 CCDC178 ZNF628 ADGRG5 CDC73 AKAP17A TOMM7 IFT46 MAFG PPARGC1A BRPF3 MARCKS RHEB PLEKHH3 PAH CTDSPL2 B3GALT5 PYGL COX7A2 FAXC B2M PRR18 OPCML CCDC137 RPS4Y1 TAFA1 KMT2C STMP1 PRKCA BBS9 ITPRID2
Column: DataSheet4.xlsx-Table_S6-Unnamed_4
Caption: Click here for additional data file

Genes (254): TERB2 KRTAP3-3 ELOF1 SUN5 LCE1B PDK1 ZNF653 ACTG2 HOXD9 SDK2 PIGH NDUFS4 NOTO HCN3 UHMK1 GARIN5B MYCBP2 MS4A10 SCN1A CHRAC1 SMYD5 OPTC ASCL1 EIF3J XPO7 RSPO4 PRKN IMPDH1 PATL1 GDF6 SLC18A1 VSIG10L SH2D1B DTWD1 EIF4EBP2 RPL28 MS4A15 LRRFIP1 BHLHE41 SBNO2 PLCL1 PRKCSH EID3 BORCS5 HEMK2 NME6 GNAQ CEACAM18 KRT40 TMEM163 HOXD11 FOXB2 CD84 MGAT5B LRRC27 ABCA6 ASB16 LIM2 PAH ATOX1 DAP3 ADAMTS5 PPP4R1 CNGB3 SLIT2 NRDC TCN1 DNMT3B RBFOX3 SCAMP3 CCR3 GCK PKDCC SAA2 CKMT2 MRPS28 BPIFB2 EBF3 TMEM238 FSTL4 SCP2D1 HOXD10 SLC15A3 KRTCAP2 CDK5RAP1 KSR2 LRFN5 MRPL34 BPIFB6 ISOC2 SSC5D FBXL3 COQ10B CNOT4 NCKAP1L KPRP ACP5 M6PR SLC45A4 MAP3K7CL SPG11 SUMO1 MYO6 DOK2 RASSF8 MTERF3 SOAT2 OR4K13 FDPS RAB31 INPP5B CLDND2 TBX15 SENP6 PRR5L ENTREP3 HAUS8 CFAP206 KLK14 PTBP2 CAMLG MPO NNAT PKLR STX3 PLAAT5 BLCAP CCT7 EPHA6 MYL7 ST8SIA3 STIL POLR2E VANGL2 RALBP1 CCDC178 VPS13A CMSS1 GON4L POLM BOLL GPR157 SLC35A1 CAMK2B TBCD ZNF140 KCNA6 ITGA1 UBE2S BPIFB3 HOXD4 HAS2 TMEM190 LRRCC1 MSTO1 MDGA1 LZTS1 BPIFB1 ECSIT CNN1 SPINK8 SPARC SAYSD1 TXNRD1 ETNK1 GBA1 RECK KRTAP1-1 PRADC1 NOD2 SIX3 BPIFB4 COX6B2 COMMD8 MAPRE1 PDYN PACSIN3 SPRYD3 OR10V1 HS3ST2 IGLON5 CLK2 SHISA7 B3GNT5 NAT14 PSMG3 PALD1 PPIL4 DMBX1 ETFB RERE MARS2 GARIN2 CTU1 KCTD12 ZNF628 SNX20 DDB2 PRKCQ HOXD8 ELAVL3 SIGLEC10 TSPOAP1 FST RARS2 NKG7 GPX4 AGPAT4 ABHD8 PDCL3 UQCRB BMPR2 ASH1L ESR2 CAMP PATL2 YKT6 RUSC1 GLP1R AGO2 E2F5 LIPF MTX1 CLN5 FOXO3 B2M TRIM46 TRIM69 MAP3K4 CDKAL1 SSR1 LRRC18 SSTR1 OR5L1 KIT IGFBP6 ADAMTS1 ACMSD KRTAP3-1 FBXL4 IL11 IMPG1 KRT39 ACOD1 ZNF750 FNBP1L NPY2R FAM227B ARHGAP45 IL18RAP NMS FRMD3 NOP58 TWSG1
Column: DataSheet4.xlsx-Table_S7-Unnamed_4
Caption: Click here for additional data file

Genes (1144): OLFML2B TRMT10A DTL PKP3 CIMIP2B FMC1 TRAPPC9 HEMK2 ARC MUC2 CPLANE1 BUB1B C1QTNF6 MSR1 PCDH9 COPS7A BICC1 ERLIN2 ANKRD12 FRYL DPYSL4 BRAP NR3C1 GKN1 TIMM10 DDX6 MEGF6 HOXA10 ASPG MT1A MTMR6 SPINK6 LTV1 H2AZ1 OSBPL9 PDGFD SOD1 CSE1L CTDP1 TCTA ADCY1 MSMP GNE PIANP MSRA YOD1 CDC25B SCN2A EXOG CAMKMT TNKS PDIA2 LAMC1 SERPINC1 DDX23 EFNB3 ANO8 ZMYND19 ROS1 NUS1 PDE6G ZYG11A ACSF3 PLEKHM3 TAFA4 COL20A1 MISP CPT1A OSGEP LYZL4 HOXA6 ZFYVE27 SPAG6 CBLN1 PRMT7 CEBPG COQ10B GPR162 MARS2 PSMD13 SMNDC1 SLC43A1 IFITM1 MOB4 SAMD1 NPTX2 CEBPE LRRC8D PDXK CAMK2B ADAP2 HMGB1 CKMT2 HBM P3H1 NR1I2 CDH15 CFAP91 ZNF585A CSAD AP4E1 ARRDC1 TUSC3 STK32C FCMR BRI3BP PGGHG EFCAB10 CAD MTREX PRSS55 DHX37 PLXND1 SLC38A9 ANKRD44 ARHGEF37 PHC3 STYK1 BHLHE23 KCTD21 GLIPR2 MCMBP ARFGEF2 SYT14 RPL30 LRRC58 CSPG4 AURKB WDR88 DUSP29 MRPL34 SYT13 CPPED1 TAF13 KCTD14 POU1F1 HTT SIT1 MSANTD1 INPP5F TOP3A SMTNL1 FAM76B RHBDF1 MEFV FBXO38 UBC DRC1 NFATC4 TP73 IL23A RPS13 SPTLC1 SLAIN2 HAUS4 FREM3 PBX3 TIAL1 PITRM1 KIF26A TESK1 SRGAP1 NTMT2 TMEM163 SCGB2A2 IKZF1 USF3 OR4A15 RUFY4 SMCO1 CENPB CHD4 OGA MARCKS ARHGEF39 STX1A SECISBP2L TSN BMP10 ASIP SLC71A1 PFN4 GMPS IFI6 RND1 DQX1 SLC7A6 NEB DTX4 GCM1 GOPC TXNL4A LAMB1 MAN2A1 DDX10 OR3A1 APEX1 GDPGP1 GPR176 PUS1 CDC42EP3 CABS1 GNG11 CWC15 ANKRD9 RNF207 BCLAF1 SMPDL3B DNAH2 ARID5B POMGNT1 ARFGAP1 GLRX2 CTDSP2 CHMP6 PTPN6 LMNA TNS2 CASP4 SNRPA1 HSF2 KLHL21 CWH43 CLTA WDR3 TMEM70 NICN1 MRPL53 HSPG2 BORCS6 PNOC KLF4 HOXA9 CA9 ACO1 LIPF CCR5 FGFBP1 BAG5 RNASEL THRSP BMAL1 ADCY4 MAPKAPK2 IL27RA SLC33A1 SF3A3 SALL3 XKR8 TEX15 NEDD8 FGF7 SLC25A45 ZNF697 SLC27A2 SLC10A4 WBP1 HDAC2 PRRT3 TMEM107 KCNK2 ATRN ZCCHC2 MAP3K21 DPYSL5 AUP1 ZSCAN30 PCGF1 HOXA13 CYSTM1 TTLL10 RPS23 DBNDD2 LURAP1 ELFN1 SNRPB BRINP1 RDX NME2 ADAMTSL1 KLRG2 DZANK1 YPEL4 OLA1 BCL2L2 PLPBP AJUBA CKB CLASP1 CCDC27 PHLDB1 TINF2 ZNF266 KCTD16 SNTG1 INTS7 ZNF263 LEMD1 CHAC1 SPSB2 ANXA13 DHRS1 LRRC66 PFKFB2 TXNRD1 CFAP92 COX20 SLC35F6 KRTAP7-1 CCNYL1 CASP1 ATP23 CCR7 RMC1 ZDHHC5 DYRK3 CTNNA3 DARS2 NLRP6 GNB3 THRB PIGC XRCC5 MLLT1 RLN3 PTP4A1 DPYD PHF3 PSME2 RNF217 BCL7C BTBD10 SPINK8 GPR63 CLP1 ACAD9 GAL P4HB CIDEB HOXA7 CEP89 TAS1R1 PLCL1 CD4 GBA2 KMT2A TM9SF1 GRXCR1 ZNF384 AP2S1 SLC8A3 C1RL HABP2 KCNJ3 RFX1 MCTP1 PHF13 TSPYL1 TBCE TIPARP DSTYK NUP58 TWSG1 SEMA4B ZNF594 RAB7B ABHD11 KIT COL6A3 NOP9 LRRC47 LAG3 CENPA POLR3K CCDC169 WRN HYKK GMPR2 MOGS KANSL2 IFIT5 COX18 TRMT61A CCDC30 SCG3 PAICS CXCR2 CACNB3 EEIG2 CAB39 HOXA5 WRAP73 FLRT3 ZNF629 KCNB1 SMIM23 TSPAN10 FRMD8 GAB2 ZNF740 RINT1 RPRM PRDM10 CYP2U1 SAMD7 SLC15A2 PTMS CIMAP1C TNRC6B GEMIN7 IFITM3 POU2AF1 MYLK4 ZC2HC1B MAP6D1 OR1D5 PPP1R12B CHD6 NOL9 IL24 SOCS1 SLC37A3 RPA2 IPO4 PEPD ZNF2 S100A7 WDCP PLCH1 PRKACB EMCN SMARCA5 EIF2D DNAJB14 PDHA2 CNPPD1 HIC2 ZFAND2B TRMT13 ATXN2 ZNF326 DHCR24 CCR3 TNP2 ZC3H12A VIPR1 TMCC2 C1S ASF1B PNP SLC7A6OS KMT2C APH1A GSK3B COX16 FBXO9 H1-8 INTS9 DLD SMIM1 SGCB WDFY2 SPIC POLB RGS12 EPB41L5 ARHGAP25 FDX1 DOK7 DPEP2 PPIH DDI1 AGPAT3 NAPSA KLHDC8A IFNAR1 ENO2 ZNF514 CEP57 THAP3 GKN2 HPGD MMP17 ZBTB38 RAC2 HOXA3 LYZL6 DPH7 ASPH TESMIN KAT14 ADAM33 IREB2 MRE11 FZD5 TIPE3 LRGUK CIROP UGP2 FSIP2 RETREG2 INSL5 PTPN4 CILK1 GOLGB1 SLC22A17 NGRN TMEM167B CDCA3 NPL LRRC7 CREB3 YKT6 AVPR1B ELAC2 GSG1L SLC45A4 ITGA9 HSBP1L1 AMER2 SHCBP1 AAMDC FAAH PIK3C3 TRPA1 LIPM RTCA HCLS1 CCDC142 SPINT3 PRKACA ZNF24 ANKRD17 SLC7A9 MBIP MPG BAHCC1 ICMT SDK2 CEACAM18 TMEM8B MFSD2A PARL TRNT1 PARD6G CCDC107 HNRNPK FYB1 HMGA2 IRS1 PCGF6 DTWD1 NPM3 TOM1L2 TP53I3 FBXO15 SLC5A6 PIKFYVE MLF2 RIPK3 BCL3 EPPIN HOXA4 PFKP RBM5 LTB4R PANK2 ASAP2 CCBE1 DKK4 TENT5A CDH4 ZNF484 CCDC194 PEX14 PDE5A DDX28 TMEM25 MLANA TNIK HAS2 CLEC2L SNX10 ACOT7 MAP3K9 PAXBP1 MNX1 EVX1 PPT1 SPAG9 CCNA1 PAN2 UBA3 ZNF367 ATP1B3 MAP3K19 PWP2 OR8D2 CCNT2 SRBD1 SHH LY96 FSHR GPR153 RFX4 NLN EEF2K NPRL3 NPHP4 SYNJ2BP PER1 GATD3 OR4F15 RAB3GAP1 TSHR VEPH1 TPRG1L POLR3A SPRYD7 CCIN CD274 SNRNP25 EID1 EFS SEC23B INTS4 LPCAT3 CRB3 BAG3 PPP1R37 UBN2 FNBP1L MOGAT1 USHBP1 GALNT17 HOMEZ INO80B ANKRD11 TFPI2 MATN2 HSPD1 INO80 DEF8 LSM5 RNF170 PM20D1 DDX4 HBZ RGP1 ADGRA2 IL17B IL20 RC3H1 EFHC1 SLC23A3 NR1H2 PAK6 ASXL3 TEX26 MED6 LRRC18 TUG1 CETN3 NIPAL3 ZNF296 HOXA1 SCN7A NFIA HSPE1 MC1R AMT RBM6 NTF3 SESN3 AVL9 ASCL2 ZNF397 NRN1L LRRFIP1 LONRF1 DHX9 SLC22A31 FSD2 GLB1L TMCC1 ATN1 PRLHR P4HA2 FHL5 SPATA18 DPEP2NB CTU1 PPP1R3E EIF2AK4 GPM6A PIP4P1 VAMP4 WDR73 CETN1 PTPRN2 CA14 APLF FGF8 GSTA4 VAMP2 MTHFD1L IRF9 SMPD3 NT5DC1 RBM45 ANKRD13A IFIT3 GRXCR2 REC8 ULK1 SHCBP1L SLC3A1 IFT46 NKAIN4 JRK GNGT1 MON1A LEMD3 TNFRSF4 TRAF3IP2 VPS33B SLC25A2 CENPL TSPYL4 ZNF770 SF3B6 TMEM158 SNX8 RBFA APOC2 GLTP DPEP3 POU2AF3 SACK1F GCK NCAM1 IRX2 PCYOX1L PNPLA3 AKTIP SOAT1 STK16 ADH6 PROKR1 USP3 METTL21A CCR2 EMC3 ARHGAP40 OXLD1 LRRC23 HS3ST5 GFRA4 FAM185A PURG ACRBP ZNF213 TPI1 TEAD4 ACIN1 HABP4 MEIS3 RFTN2 MPEG1 WAC CDH13 KLK13 AHCY RMI1 NMI HACD3 SDR42E2 NOM1 GGPS1 VPS33A TNFRSF18 TEP1 METAP2 TMEM71 NDUFV2 PRNP SEC62 RNF31 CGGBP1 RTKN UBLCP1 DOK6 MDP1 UBE3A TTC36 DEXI R3HDM1 DENND1C PHB2 CHD5 DNAJB2 TFB1M TFAP2B TUBB3 RIN2 CXCR1 JAK1 RIGI TEFM ARHGDIG CLEC16A ZNF133 LRRC40 RHEX YEATS2 SAMD5 TH HERC1 ZNF148 UCHL5 GPATCH1 PSD2 KRT23 HNRNPU PTH DACH1 B3GALT2 ATOX1 NOCT TRAPPC10 CLPTM1 PLPP1 ADH1C OR8B4 SMIM26 SFRP5 RWDD4 ADAM20 IFITM5 TAF7 SMOX CYP4A11 COG6 MCM3 DLX6 ADIG SLCO1A2 ARL6IP6 CYTH4 ZFP3 ZBTB48 FAT1 PPP1R27 DAPP1 SDF4 HBQ1 SPON1 GPR183 CTBS STAT2 HOXD3 RNF212B RRAGA KLRB1 CHRNA4 KRTAP11-1 TMPRSS7 TMSB10 UBAP1 HOXA2 CHRAC1 ZBTB49 BICD2 CSMD3 MEDAG TIGD3 PRPF38B USP5 BCAM LRPAP1 CTSV SKA1 HSPA12B F2RL1 SRD5A3 POLR3F GDA PPP2R5A STAU1 CIB1 NFATC1 LBX2 MCM10 EXOC4 TNIP1 RRN3 RPL22 ATRAID HSPB3 NDUFC2 GTF3C4 SLC16A12 FAM227B PSKH1 REST PUS7 NIFK MISP3 LPAR5 RO60 COBLL1 CCDC90B HES3 ACRV1 MRPL41 MST1R HSPA13 ADRA1D ANKFY1 FAR1 NIPAL1 BOLL CRIPTO KLF5 BABAM1 TIGD7 CLDN20 SLC35D2 SLC25A23 ZAR1 PLEKHG1 CRELD1 APOC4 ADCY6 TMPRSS9 PDGFRB CCRL2 IFITM2 ATXN7L1 SPARC ZNF654 DNM3 TIMM21 RP1L1 SLC17A9 NAV1 ANXA3 DUS2 FASLG GPR160 NTPCR STXBP5 ADNP2 ALG8 ZNF750 ZNF831 FBXL22 RHOA RBBP9 KRT20 PIK3C2G KCNAB1 PLEKHG5 SPART ATAD5 MTMR2 AMBP MROH7 CYLC2 PREPL MT1E UBE2V1 SPEF1 OR4K13 GPX3 BMF PPAT HTR1F TUBA4A CD80 CD300LF ETFBKMT LAMTOR3 ATP5MG TPM2 IL16 TIMMDC1 ESRP1 CD72 CIMAP2 DTD1 IL22RA1 DCBLD1 HES2 PRKCE HMBOX1 FSCN2 HGFAC OR1G1 DCUN1D4 CCNT1 MYOZ3 SRP14 DEFB1 KCNG2 ZNF232 GDAP2 DEFB108B GGACT CSF1 KCNH8 CHMP4A MNS1 UMPS DLX5 RAB11FIP2 CYB5D2 SCP2D1 ACMSD PSEN1 HCN4 PIGT USP44 TSSK4 CHRNA5 SMOC1 HBA1 ANKLE1 IL17RC ATP5MJ NRG2 NINJ1 HEPACAM2 TLX2 USP35 FAM228A EDC4 CAP1 CEP350 DDA1 AACS RBM19 TTC31 RGS10 PABPN1 GJD4 LTB4R2 SIGLEC1 DRC3 TIMM13 AK8 ANKZF1 CARD19 PLEKHF1 FGL2 FAM234A FKBP1B KLHL33 ARCN1 EOGT TMF1 NSUN4 SASS6 SOHLH2 OTOF CCDC197 WFDC2 ATG9A POP4 DCLK1 ERO1B CBLC HAO1 C1QL3 RAVER2 UFD1 TBC1D19 KIF12 UBE2L6 RGS11 NECTIN2 HENMT1 C1R CES5A PAQR8 FRMD4B ASCC1 KRR1 UBE4B ANKRD45 FOXA2 PMVK SPMIP11 PALM3 CXXC1 PDLIM4 TP53TG5 MRPL40 HOXA11 NME6 YIPF5 ACTG1 RNF135 NOTCH2 DYNLT5 TRIM13 SLC7A8 KLK14 ATP8B4 SLC66A2 GNPTAB NRAP PLVAP MORC2 NQO2 RBM25 CCR1 PLGRKT METTL13 KRT12 PSMA4 RPS24 FBXO48 ING4 SPINK2 RAB29 GTPBP3 IL9R FAM228B ILDR1 ABHD8 RBM22 ZSCAN2 GMDS TLN1 EMG1 LUC7L NOTCH1 TLN2 ABCB6 RGS6 METTL24 FRZB FAAP100
Column: DataSheet4.xlsx-Table_S8-Unnamed_4; DataSheet4.xlsx-Table_S12-Unnamed_4
Caption: Click here for additional data file

Paper: PMC8523829 (part 1 of 3)
